Paper: PMC4058657
Source: Rummagene, which extracts columns of genes from supplementary tables. Genes are given as human symbols even where the study used another organism, and not in the table's order.

Column: pharmaceuticals-04-01248.nxml--Known_gene_names
Genes (5): KISS1R, NPFFR1, NPFFR2, PRLHR, QRFPR
